Paper: PMC7450273
Source: Rummagene, which extracts columns of genes from supplementary tables. Genes are given as human symbols even where the study used another organism, and not in the table's order.

Column: mmc2.xlsx-ST1-Unnamed_1
Caption: Supplementary tables
Genes (13): MPO, CRP, CCL22, CXCL8, CXCL10, CXCL1, IL17A, IL6, CCL4, CSF3, VEGFA, CCL2, TNF

Column: mmc2.xlsx-ST2-Unnamed_2
Caption: Supplementary tables
Genes (670): DIP2B, TIMM8B, DST, LENG8, KLF6, CBFA2T3, HOXC4, PLEC, CDH18, CACNA2D3, PSMA1, LIMD1, SCOC, MMP15, ACVR2B, BMAL2, GRB10, PPBP, MTCL2, TRAPPC9, CRTC2, SPPL2B, CHFR, SMYD3, TNFRSF18, PRKD2, PRR35, MAP1LC3B2, GPR62, LDB2, SH2D2A, DAZAP1, SNORC, UCK2, XRCC3, ZNF19, SEL1L, ZFPM2, SMARCC2, RHBG, STK39, IGF1R, LSP1, COL14A1, SLC35H1, MBD5, CYSLTR2, PRKCQ, CTTN, METRNL, GALNTL6, N4BP2L1, CFAP20DC, BATF3, TRHR, NADK, SLC17A5, NTHL1, ACSF3, EVI5, PALLD, TGFBR1, COPS8, PBLD, DZIP1, SLC10A5, DUSP2, MAML3, GRM8, MPP4, THRA, HDAC9, EHF, TNFRSF8, PATZ1, KIAA1549, KCNJ1, RNF141, SCD, HACL2, ATP6V1H, ZFYVE9, PLEKHG6, KDM2B, PIK3IP1, RNF220, MAP4K2, NKD2, SALL3, DUSP4, SP3, CCDC57, MRPL44, IGFBP3, RASA3, IL37, RPTOR, PTPN6, BMP6, BTBD3, CPO, CHID1, HEXIM2, NIN, SPACDR, PLEKHG3, ARHGEF12, CSNK1D, PYROXD2, CREB3L1, PITRM1, LOXL3, NRCAM, DOCK9, KCTD10, LPAR2, MYOM1, KCNQ1, ABCC1, DHCR24, HSPG2, IL21R, FBXL18, PBX1, CD82, CALCA, LLGL2, ITGA9, FLAD1, TMEM65, PTPRF, CHRNA6, MYO15B, PIK3C2B, MRTFA, PRR5, TRIM36, GINS4, MYB, GFI1, ARHGEF7, HNRNPA1, MACROD1, MAD1L1, LIMD2, MYLK4, CELF6, ZFP36L1, UHRF1, NIFK, RCAN2, ITPRIP, SLC45A1, RIN1, VPS45, SLC43A2, DNMT3A, SEMA4F, BRF1, LRP8, TMEM190, CSNK1A1, OR4E2, BOLA2, POLR1E, SOX7, B4GALT1, GPBP1, NTN3, CELSR2, ATP23, ANKH, FITM1, NOS3, HIC1, IFTAP, RCAN1, RAP1GAP2, IKZF4, NDRG2, MAEA, GZMB, OSBPL5, RALGDS, TBL1XR1, CABCOCO1, NFKBIE, BICDL1, KLF13, FTO, TMC3, LMO7, SUCLG1, TBC1D1, TSNARE1, CYP27C1, RASGEF1B, NFIA, AKAP13, WT1, PPM1H, FAM47E, PRIM2, CIITA, ASB13, RPE65, DNTT, CDC42EP1, TRAF5, SIK3, GPRC5A, TRPM2, CD7, LY86, MARK2, EIF2B2, ROBO1, IRF2BPL, COL12A1, CD48, MIB2, HAAO, ACSM3, RAP1B, RAB11FIP2, QSOX2, ZNF274, IFFO1, TOX, HOXA3, EP400, MAST4, ACTB, ARHGEF28, STAMBPL1, TIAM2, ARHGAP12, POLE, MED24, ARID3A, SNX18, ASPSCR1, SNX29, MYEOV, PALM2AKAP2, SKAP2, MAML2, ZBTB4, BANP, ROR1, FOXH1, COL4A1, YWHAQ, IRX3, ZBTB20, PTPRN2, TSC2, CFI, ENG, PRDM2, KRT36, LMNA, PLAAT2, WNT8A, MYLK, ENPP3, TANK, PACC1, CSTPP1, IPO13, RCC2, RAI1, ANK2, TMEM235, CD84, HDAC1, MEST, H3C11, KCNJ5, FADS2, TIGD7, DNAJB6, MFHAS1, LRCH4, TOPAZ1, GAL, DRAXIN, STRA6, TMEM201, HTT, SLC41A1, GALNT2, TMCC2, TEX29, ENPEP, SENP2, PABPC4, ARHGEF4, SEC63, IL5RA, LILRA2, SYT8, MYL4, CASZ1, NDRG1, RPL3, NBEAL2, UNC5CL, PLAGL1, MLLT3, EFNA3, MOGS, ATP10D, FAT2, FRY, TLDC2, SFSWAP, ADGRD1, CLN5, KAZN, EDN1, ANXA4, ZMIZ2, TNIK, UBALD2, RHOF, TCF4, DUSP10, PDE4B, ZNF688, PDLIM5, TSPOAP1, AHRR, ASIC3, CTDSPL, IKBKB, ANKRD11, PARVG, ECI2, GALNT18, RTN4RL1, ATP4B, ST3GAL1, FOXC1, MCF2L, LRRFIP2, MYO16, FAM91A1, LTB4R, SLC30A7, PRKCE, MAX, ARPP21, FGD5, TATDN2, MMP14, CAVIN2, PIF1, STIMATE-MUSTN1, PRDM1, OSBPL10, SF1, GPR68, ADARB1, SOCS6, SUFU, GAS7, CRISP2, SC5D, PMF1-BGLAP, SLC39A13, IBTK, SLC75A1, TRMT44, ABTB3, SOX6, TMEM239, CD248, NOTCH2, BTN3A2, P4HA2, GMFG, ATRIP, CLPB, CARD10, SELP, RNF182, KLHDC4, PLLP, EEIG2, NFIC, ZNF438, ANTXR2, C3orf52, ARHGAP42, PDE10A, ALDH3A1, ZNF697, TRIM8, GRK6, DUSP7, CHLSN, JADE1, FCHO1, CELF2, FGFR3, GATD3, S100A6, TSPAN2, QTGAL, METTL21C, ABR, LGALSL, KCNU1, DLL4, CCDC42, SPG7, ZBTB10, NUDT14, MGP, NTRK1, SFXN3, CIMIP2B, ERCC6, C1orf21, SLFN12L, TECR, SPOP, PRF1, FBLN1, SERTAD2, SUCLA2, DOCK10, ZBTB46, ITGB2, MLST8, TAMALIN, NTPCR, MCPH1, FBXL13, ASGR1, ZDHHC19, CCDC6, TRPV2, SKIDA1, RARA, ORMDL3, POU2F1, IL36A, ARHGAP45, AMPD2, GLB1, COL1A1, RARG, KCNK15, FAM227B, SKI, RGL1, ZMIZ1, LPCAT2, RESF1, LAMB3, ACOT7, ZNF503, MPHOSPH9, THEM4, PLCL2, ADGRG1, JAK1, DOCK6, IFT172, PRDM16, C1QTNF7, ERGIC1, EMILIN1, LRP5, KASH5, CCL16, SREBF2, CDC42BPB, SEMA4C, ARHGAP26, STXBP5, ZFPM1, MSMO1, PCSK5, PAX8, PTPN14, SYNPO2, RBM33, SETD1B, ATF7IP, RASSF1, CAMK2D, RBMS1, SCAF4, CENPT, GNG7, CCDC88C, TFEB, RASGEF1A, CLMP, ENC1, IRS2, N4BP1, KDM4C, CYB561, CREB5, CCR7, TMEM119, DAB2IP, XXYLT1, TRERF1, KLHL31, INPP5D, MAP3K7CL, RADIL, KIAA0232, FOXO3, SCUBE3, SORL1, MAF, SLC12A4, OPA1, MAP3K9, TCF7L2, SMIM13, TNFAIP3, TNNT3, AHDC1, ZNG1B, EPHA4, TSPAN15, PILRA, CSGALNACT1, BRAF, SPIDR, PTBP1, GOLGA3, CDIP1, RHOU, TLR3, TCEA2, RAB6B, ESAM, ATP2B1, PHACTR2, EGFL7, PDE4D, TIGD5, FOS, SPSB1, UPK2, CPA6, MYBBP1A, NELFB, MYH10, SACK1H, CDIN1, CLCN7, EXOC2, NFIX, DPF1, SLC8A1, ZW10, XPO7, OSBPL6, SMG7, STOML2, KCMF1, TRIP6, FLT4, ST7, PRXL2B, ABCG1, FBRSL1, LDHA, RMDN2, LGALS1, RPS6KA2, MIIP, TREML1, INHBA, OXLD1, DMAP1, ANAPC16, WNT5B, VWA3B, APOL3, THAP12, RUNX3, FAM174B, CCL26, EGR1, CDCP1, KCNC4, NHSL1, EPSTI1, IGSF9, TMC6, MPEG1, WEE1, DOK4, EMP1, IRAG1, DNASE1L3, MEGF6, GLI2, TEF, SAMD13, LAX1, RBFOX2, ATG13, PRPH2, PACS2, TTBK1, STAR, TRABD, RGS12, SLC1A5, ARNT2, KDM4B, EML1, SLAMF6, DYNC1H1, FBP1, RASSF3, FOXK1, RARB, ZNRF2, TMED10, BICRA, TIPARP, ACOX3, SLC38A2, CMPK2, MGRN1, PALD1, GRIP1, RGS8, NDUFC2-KCTD14, COL16A1, NHERF2, PARP15, PRAG1, CAPZB, PYGM, COL5A1, OR51E2, ZHX2, DYRK1A, SEMA6B, COL18A1, PROKR1, CFLAR, FAM241A, ADGRL3, GLS, PANX2, IRF8, LRRC32, TCIRG1, MAP10, PTPRE, MOB2, NAV1, STARD9, NT5C2, SLCO3A1, ARID1B

Column: mmc2.xlsx-ST5-Unnamed_3; mmc2.xlsx-ST8-Unnamed_2; mmc2.xlsx-ST10-Unnamed_3; mmc2.xlsx-ST27-Unnamed_2
Caption: Supplementary tables
Genes (125): DHCR24, CCL4, SCRT2, CHSY1, NELFB, SRF, DTYMK, MEX3C, TGFBR3, TMEM250, PRDM1, KIR3DL2, PCNT, IL2RB, MSMO1, HYLS1, VAPA, HSPH1, LBR, ADGRG1, PRR5L, CELSR1, KLF10, KLRC3, GNLY, AREG, GZMB, SH2D1B, LLGL2, SP4, NSMAF, EVC2, TGIF1, GZMH, HACD3, SAMD3, STAT4, DDIT4, SH2D2A, KLRC4, ATG16L1, CLIC3, SGK1, SENP3, C1orf21, SMARCA4, EMC6, NUDT3, KCNN2, KLRD1, NAPEPLD, TARP, FAM163A, KIR2DS2, CLGN, ACSL1, LETM1, TSPOAP1, FASLG, KLRF1, SPON2, CHORDC1, RUNX3, NEO1, DUSP5, L3MBTL4, NCAPD3, FCRL3, PGAP2, BMP8A, TRPC3, HOPX, KLF5, XCL1, EOMES, MACROH2A2, ADAM10, SMIM19, PPARGC1B, KIR2DL2, PTPN4, HENMT1, GTPBP1, CD160, TBX21, ROGDI, FCRL6, S1PR5, PYHIN1, ZFHX3, NTN1, PRF1, TASOR, KLRB1, MAP3K1, TIGIT, PIM3, NAA16, NHLH2, YPEL1, GZMA, SLAMF7, RGS7, DUSP2, TTC38, ICA1L, DGKH, DNAJB6, JMY, BAMBI, CRIM1, YY1, TSC22D2, CCL3, KLRC1, DOCK5, IL15RA, NMUR1, TBC1D8, SENP6, ATF3, DLD, MYBL1, ACOT4, EIF4A3

Column: mmc2.xlsx-ST9-Unnamed_3; mmc2.xlsx-ST18-Unnamed_3
Caption: Supplementary tables
Genes (222): RIPPLY3, INSR, NLRP13, PAPPA2, PIM1, RORA, PJA1, ABCA3, PSG7, PELO, TCF7L2, ADAM17, ENPP2, ATAD5, LRIG1, TENT4B, CELF2, COL27A1, GADD45A, WNT3A, CDK6, PML, ME1, PLAG1, TP53, CRTC3, WSB1, GLIS3, ONECUT1, PAPPA, MTNR1B, BCAR1, KCNAB1, RREB1, TCF15, NLRP11, OR5B3, CENPW, DAB2, NRIP1, JADE2, NMBR, UMODL1, ASPSCR1, SIRAL2, KCNJ8, CCND2, PDX1, ZNF469, PLAC1, HHIP, UHRF1, NKX6-3, LPAR1, CDKAL1, ARAP3, SOS2, CLDN7, CSK, GPSM1, SPRED1, PDE10A, CREB3L1, NTRK2, KLHL24, ESR1, IL1B, ARFGEF2, CYP3A7-CYP3A51P, LMO1, NOS3, FEZ2, DUSP1, ATAD2B, FCGR3A, CEBPA, SLC25A37, INO80, PLCG1, MIGA1, CRYAB, INS-IGF2, PPT2, GCK, SLC45A4, ITM2A, STAT1, IGF2BP3, ZBTB38, ACTL9, WNT4, ABCC9, PLCE1, TNFSF12-TNFSF13, PMFBP1, PTGR2, MED9, GPR139, COMMD7, KLHL29, PTCH1, CAPRIN2, ATP8B1, MLXIPL, CALCR, IGFBP3, MSI2, SH2B3, CCND1, FUT2, SLC6A2, SND1, SLC38A1, JARID2, RPS6KA4, PTH1R, CHMP4B, PTPN14, WT1, ACVR1C, ITPR2, FES, LSM3, ZFPM2, MTHFR, GRB10, ZNF628, ZFP36L2, ADGRG6, KCNJ2, RAI1, GNA12, TENT5C, DCUN1D2, PEPD, USH2A, TNS3, ZBTB46, HAAO, MARCHF7, APOLD1, PHACTR4, FGD5, MLN, G6PC2, PDE4B, LIMS1, MSRB3, FLT1, HMGA2, CPA3, CENPM, L3MBTL3, ADRB1, C20orf203, THEM5, SLC38A4, GCLC, SMAD3, PSMD2, RB1, AGTR2, CABLES1, IL6, YAP1, PIK3R1, ADM, MRPS22, PDE5A, HEATR5A, SREBF2, PABPC4L, IGF1R, MAFB, PTPDC1, FCGR2B, HMGA1, KCNJ16, NR2F2, NT5C2, KREMEN1, PROX1, JAG1, DTL, LCORL, USF3, XRN1, PIM3, GPR20, MYADML2, SOCS5, ZFHX4, IGF1, PTPRJ, TET2, ZNF783, PHF19, EPAS1, SKP2, TRIB1, MCPH1, TBX20, STRBP, EBF1, ZNF512B, HLA-C, MXI1, KL, PLEKHA1, STC2, KCNQ1, ADCY5, CNNM3, MAFF, VGLL4, ARHGAP21, SLC2A4, HNF1A, TSPAN14, TBX15, ZBTB7B, DNMT1

Column: mmc2.xlsx-ST12-Unnamed_1
Caption: Supplementary tables
Genes (38): RARA, DNASE1L3, YWHAQ, RCAN2, N4BP2L1, NHLRC4, RGL1, C20orf141, YPEL3, PDE4B, SEPTIN11, SPIDR, CHRNA6, TBL1XR1, CFI, DHCR24, ARHGAP45, HOXC4, ENG, ARNT2, TSNARE1, SYT8, LTB4R, NFIC, RNF141, MSMO1, CALCA, IPO13, DOCK6, GPR62, RASGEF1A, TRERF1, DRAXIN, ARID3A, SPOCK2, MARCHF3, LIMD1, SMG7

Column: mmc2.xlsx-ST12-Unnamed_4; mmc2.xlsx-ST19-Unnamed_3
Caption: Supplementary tables
Genes (78): PMP22, ADORA3, DDX3Y, VWCE, DNAH10, ELAPOR1, ETNK2, PPP6R2, MED18, MYRFL, LCN1, SDC1, IGF2BP1, CLC, BAZ1A, HOXC4, ROBO3, CRB3, TAGLN, MCAT, BORCS8, PDZK1IP1, OR2T12, UNC93B1, NT5C1A, LRRC74A, PROSER3, SLC25A19, OR2G6, EIF1AX, MARK4, RAB39B, IPO11, IL5RA, ASPSCR1, PVR, SRARP, RMI2, COL20A1, OTOR, LGALS3, KDM5D, RNH1, EIF1AY, RIMS4, OTOGL, TEFM, LNX1, PIK3CD, BAG1, RGS11, RGS12, JAK3, NOC4L, NHLH1, HMGB4, CX3CL1, PTGDR2, SPATA22, TTLL8, PEA15, ICAM1, SP8, SMPD3, SMIM24, DNAH17, ANKFY1, C1RL, HBE1, HES4, CACNG6, PGLYRP2, DPPA5, WDR5B, NBPF6, SLC5A2, CHMP7, CPNE6

Column: mmc2.xlsx-ST16-Unnamed_2; mmc2.xlsx-ST28-Unnamed_2
Caption: Supplementary tables
Genes (114): ANKFY1, SDC1, IGF2BP1, ASPSCR1, MSMO1, NHLH1, CFI, CHRNA6, OTOGL, CRB3, JAK3, ARHGAP45, COL20A1, PPP6R2, TAGLN, DNAH10, HMGB4, BAZ1A, CLC, SLC25A19, LGALS3, BAG1, HOXC4, WDR5B, NHLRC4, SYT8, NFIC, RNF141, KDM5D, DNASE1L3, RASGEF1A, N4BP2L1, SPATA22, CALCA, IL5RA, SMG7, DHCR24, SP8, MARK4, IPO13, OTOR, MED18, DOCK6, HBE1, LCN1, EIF1AY, SMPD3, VWCE, TBL1XR1, PEA15, ENG, LNX1, EIF1AX, OR2T12, SMIM24, PMP22, PTGDR2, IPO11, SRARP, CHMP7, HES4, LTB4R, C20orf141, MYRFL, ICAM1, CACNG6, RIMS4, PDZK1IP1, SLC5A2, UNC93B1, YWHAQ, RAB39B, RCAN2, RGS11, ARNT2, LIMD1, DNAH17, PDE4B, LRRC74A, SPOCK2, RGS12, PVR, CPNE6, DDX3Y, C1RL, RMI2, ETNK2, ROBO3, PROSER3, DRAXIN, RGL1, ARID3A, SPIDR, TSNARE1, NBPF6, RARA, ADORA3, TEFM, GPR62, OR2G6, RNH1, PGLYRP2, TRERF1, ELAPOR1, YPEL3, SEPTIN11, NT5C1A, PIK3CD, NOC4L, CX3CL1, DPPA5, TTLL8, MCAT, BORCS8

Column: mmc2.xlsx-ST19-Unnamed_1
Caption: Supplementary tables
Genes (37): DRAXIN, ARNT2, ARID3A, LTB4R, TRERF1, PDE4B, HOXC4, N4BP2L1, IPO13, RCAN2, RARA, NFIC, ENG, DHCR24, RNF141, GPR62, SPIDR, DNASE1L3, SYT8, ARHGAP45, CALCA, NHLRC4, SEPTIN11, SMG7, CHRNA6, TSNARE1, SPOCK2, RGL1, TBL1XR1, YPEL3, YWHAQ, CFI, RASGEF1A, MSMO1, C20orf141, DOCK6, LIMD1
